Paper: PMC5433704
Gene lists read by software from the paper's tables and supplementary files (Rummagene). Names were converted to human gene symbols, whatever the organism studied; row order is not kept.

Column: pntd.0005246.s002.csv--UniProt_gene_ID
Caption: assigned short names to these genes based on sequence homology (full name included in **S2 Table**)  Uniprot IDs and names of genes within neighbourhood of Bgdnmt1 and Bgmbd2/3.(CSV)  Click here for additional data file
Genes (38): TOP1, CRYAB, LARP1, CAD, HSPB1, TBX1, POU2F1, KCTD5, RAD51, NOC2L, CUL3, UCHL5, BTG4, CUL1, SRPK2, IDE, KMT5A, GAS2L2, CDC20, PPP2R1A, COPS5, BTRC, DDX20, MSH2, CYP26A1, SUV39H2, DNMT1, PLK1, FIGNL1, RBL1, PKD1L2, SRBD1, IFT88, ATP1A1, TADA2A, SMAD3, RTCB, SETDB1
